Gene lists read by software from the paper's tables and supplementary files (Rummagene). Names were converted to human gene symbols, whatever the organism studied; row order is not kept.

Genes (12): TNNI2, CAV3, TNNC2, CAPN2, MET, MYL3, SIK1, MYL2, NOS1, RBM38, LGALS1, CACNA1S
Column: main.nxml-Table_2-Gene_symbol

Genes (89): WNT5A, MKX, RARB, PPARD, CLIC2, PAK1, CDK1, NDRG4, MYMK, STAC3, STAT1, TPM1, MLIP, HMOX1, TRIM63, P2RY6, CTNNA3, TACR2, NAMPT, TP63, CHRNB4, OSR1, HEY1, LARGE1, COL11A1, DAG1, RCSD1, APOD, MYEF2, SHH, MYOG, JPH1, TRIB1, ADRA2A, ADIPOQ, PKP2, GLI1, HEY2, LMOD3, SYNM, NKD1, WNT4, TMOD1, SDC1, DSG2, TGM2, SOX9, AGTR2, LGALS1, HBEGF, EPAS1, MYOZ2, ACTG2, ITGB1BP2, OXTR, BDKRB2, KLF5, BMP5, CACNA2D1, PAX7, WNT7A, BMP2, POGLUT1, NR4A3, IGF1, FGF6, EYA2, EZH2, TPM2, SGCG, ASB2, THBS1, TBX1, DISP1, DTNA, CHODL, SCN2B, FBXO40, UCHL1, GJA1, MYL2, COPRS, GJA5, KCNJ8, TWIST1, TENM4, BMP7, MYOM3, FGFR2
Column: mmc9.xlsx-Sheet1-Table_S9_Expression_levels_of_myo-genes_in_STE

Genes (126): MYBPC3, MKKS, JSRP1, COL19A1, CDH2, PDLIM5, CAVIN4, KIT, KLF15, COL6A3, KLHL41, FOS, IL15, ADAM12, WFIKKN1, HMGCR, MSC, CACNG1, ADRB2, FKBP1B, ASPH, MB, SLN, DMD, TRDN, CKMT2, TNNT3, GREM1, NPY2R, CASQ2, KCNJ2, TNNT2, KCNJ12, BIN1, CAV2, FKBP1A, DTYMK, PRKAG3, KCNB2, RNF207, DSP, TTN, ALDOA, P2RY1, MYH11, MYOZ1, SOX11, OBSCN, CACNA1S, TNNC2, ACTN2, MYOM2, IGFBP5, MEIS1, WFIKKN2, CRYAB, ANKRD1, EDN1, LEF1, MSTN, RGS2, PITX1, LMCD1, S1PR1, CXADR, KCNJ5, ADRA1B, ADRA2B, ATF3, CHRM2, CAV1, MYPN, STRA6, GATM, VEGFA, MYL1, MYLK3, MYOZ3, EDN2, FHL1, LAMA2, SMPX, ACTA1, CHRNA3, NPNT, FOXP2, GSN, HLF, BASP1, MYLK2, ADRA1D, MYH15, TBX5, KCNE3, CAV3, CAPN3, SCN4A, CHRNA1, TBX20, PPARGC1A, NOG, FGF3, LDB3, MYBPC1, ITGA8, LMOD2, ETV1, MYL10, ITGA1, MYL3, TP73, ADA, CSRP3, SSPN, FGF10, PLN, TCF7L2, SCN4B, FGF9, COL3A1, USP2, NEB, TNNI2, KCNMA1, NOX4, CLCN1
Column: mmc10.xlsx-Sheet1-Table_S10_Expression_levels_of_shared_myo-genes_in_both_STE_and_WZE

Genes (26): FBXO32, MYOC, OBSL1, KCNC2, SNTA1, CNTFR, ASS1, SGCD, S100A1, TLL2, KLHL24, MMP9, CFTR, KCNJ11, GPC1, MRAS, TGFB2, NOS1, NDUFS6, CCNB1, SIK1, ANK2, RASGRF1, RIPOR2, HSPA2, CACNG5
Column: mmc11.xlsx-Sheet1-Table_S11_Expression_levels_of_myo-genes_in_WZE

Genes (9): SGCD, NOS1, MMP9, CACNG5, TGFB2, RASGRF1, HSPA2, KCNJ11, ANK2
Column: mmc12.xlsx-Sheet1-Table_S12_Interaction_scores_of_myo-genes_in_WZE

Genes (11): CCNB1, ASS1, SIK1, SNTA1, S100A1, TGFB2, RASGRF1, MRAS, MYOC, KCNJ11, CFTR
Column: mmc12.xlsx-Sheet1-Unnamed_1

Genes (58): KCNJ8, EPAS1, SHH, BMP5, DSG2, DTNA, HEY1, BDKRB2, IGF1, EZH2, MYL2, DAG1, TMOD1, MYMK, NR4A3, RARB, PAX7, STAT1, EYA2, LMOD3, STAC3, NKD1, DISP1, CDK1, HEY2, SCN2B, TPM2, BMP7, ASB2, MKX, TGM2, TPM1, ADIPOQ, COL11A1, SDC1, CACNA2D1, GJA1, SOX9, BMP2, TRIM63, MYOG, TWIST1, P2RY6, MYOZ2, ACTG2, WNT4, TACR2, GJA5, FGFR2, CTNNA3, OXTR, WNT7A, KLF5, TBX1, MYOM3, MLIP, AGTR2, WNT5A
Column: mmc13.xlsx-Sheet1-Table_S13_Interaction_scores_of_myo-genes_in_STE

Genes (62): KCNJ8, FBXO40, EPAS1, SYNM, MYL2, MLIP, FGF6, HBEGF, STAC3, LARGE1, DSG2, PPARD, SOX9, TWIST1, PKP2, UCHL1, MYOM3, TPM2, SGCG, ADRA2A, NAMPT, IGF1, ITGB1BP2, COL11A1, PAK1, CHODL, HEY2, PAX7, BDKRB2, TRIM63, GJA1, TACR2, MYOG, NKD1, OXTR, BMP5, OSR1, TPM1, THBS1, HMOX1, TP63, MYOZ2, GLI1, SHH, TBX1, CTNNA3, EYA2, BMP7, HEY1, WNT4, BMP2, AGTR2, MKX, WNT5A, DAG1, STAT1, TMOD1, DISP1, SCN2B, WNT7A, EZH2, SDC1
Column: mmc13.xlsx-Sheet1-Unnamed_1

Paper: PMC12451333
